Paper: PMC4628751
Gene lists read by software from the paper's tables and supplementary files (Rummagene). Names were converted to human gene symbols, whatever the organism studied; row order is not kept.

Column: BMRI2015-630397.nxml--Name
Caption: and X-linked inhibitor of apoptosis (XIAP)) were downregulated in CUR group and combination group (**Table 1**)  Expression of apoptosis-related proteins in various treated groups(fold-change)BADBAXBcl-2Bcl-wBIDBIMCaspase-3Caspase-8CD40CD40LcIAP-2CytoCDR6FasFasLHSP27HSP60HSP70HTRAIGF-IIGF-IIIGFBP-1IGFBP-2IGFBP-3IGFBP-4IGFBP-5IGFBP-6IGF-1sRLivinp21p27p53SMACSurvivinsTNF-R1sTNF-R2TNF-alphaTNF-betaTRAILR-1TRAILR-2TRAILR-3TRAILR-4XIAP
Genes (20): DIABLO HSPD1 BCL2L11 TNF IGF2 CD40LG TNFRSF10A IGFBP5 IGFBP1 IGFBP6 IGFBP4 IGF1 TCEAL1 LTA CD40 BID TNFRSF21 BAX HSPA1A IGFBP3
